Gene lists read by software from the paper's tables and supplementary files (Rummagene). Names were converted to human gene symbols, whatever the organism studied; row order is not kept.

Genes (21): HMGCS2, PPA1, ACAA2, CPT2, SLC27A1, ACSM5, FABP4, ACAT2, ACSBG1, FABP3, ELOVL3, ACAT1, ACAD8, ACSM3, HADHA, HMGCL, ACSL6, FABP5, DECR1, FABP7, ACOT8
Column: 11356_2018_Article_2358.nxml--Gene_symbol
Caption: used a focused PCR array to analyse 84 genes associated with lipid metabolism (Table S**1**)  Genes with expression changes of ≥ 2 (p ≤ 0.05) after treatment with PFOS. Expression changes of significantly regulated genes in both treatment conditions. Values in italics indicate significant (p ≤ 0.5) expression changes, with fold regulation < 2. Values in grey indicate where there were no statistically significant (p > 0.5) changes to expressionfold regulationACAA2ACAD8ACAT1ACAT2ACOT8ACSBG1ACSL6ACSM3ACSM5CPT2DECR1ELOVL3FABP3FABP4FABP5FABP7HADHAHMGCLHMGCS2LOC771098PPA1SLC27A1

Genes (82): LPL, ACSM5, ME1, ACACA, FABP4, PRKAB1, PRKAB2, ACAA1, GPD2, BDH2, PRKAA1, ACAA2, ACADL, ACAT1, ACSBG2, MCAT, ACSM4, ACSL4, FASN, CPT1A, ACSL5, FABP2, ACAT2, ACAD9, FADS1, CRAT, SLC27A1, ADH6, GK, BDH1, ACAD10, CPT2, ELOVL4, SLC27A2, ACOX3, OLAH, PPA1, ELOVL3, ECHS1, ACSBG1, DECR1, HMGCS2, ACAD8, ACSL3, CROT, ACOT7, PECR, ACOT12, PRKAG1, OXSM, FABP6, GK5, ACSL6, FABP7, MCEE, ALDH2, EHHADH, ACOX2, PRKACB, PRKAA2, ACADSB, ACOT8, HMGCL, MMUT, HMGCS1, ACOX1, ACADS, HADHA, FABP5, FABP3, SLC27A6, ACOT9, ACSL1, SLC27A4, PRKAG3, PRKAG2, ACAD11, ECI2, GPD1, ACSM3, FADS2, FABP1
Column: 11356_2018_2358_MOESM1_ESM.xlsx-Sheet1-Symbol
Caption: transcription efficiency and PCR array reproducibility. For the list of analysed genes, see Table **S1**  List of genes included in RT2 Profiler QPCR array fatty acid metabolism 96-well plate. (XLSX 11 kb)

Genes (86): HMGCS2, UBC, OLAH, ACOT9, ECI2, ACOT8, FABP4, GPD2, ACAD10, FADS2, ACSM5, CPT1A, SLC27A4, MCEE, GK5, ME1, ALDH2, DECR1, CROT, ACOX2, PPA1, FABP5, FASN, ACADL, FABP2, BDH2, MMUT, RPL4, HMBS, ACAA1, ELOVL4, ACSL4, ACTB, PRKAB2, PRKAB1, PRKAG2, ACOT12, H6PD, PRKAA1, ACAD9, SLC27A1, ADH6, ACSL3, ACSM4, PRKACB, FABP7, HMGCS1, ACAD8, ACOT7, ACSL5, ACAT2, FABP3, PRKAG3, MCAT, GK, FABP6, CRAT, ACSL6, ACAA2, ACOX3, FABP1, OXSM, ACAT1, BDH1, CPT2, ACSL1, FADS1, SLC27A2, HMGCL, ACSBG1, HADHA, ACADSB, ACADS, EHHADH, GPD1, ACSM3, ACAD11, PECR, PRKAG1, ACSBG2, SLC27A6, PRKAA2, ACACA, ACOX1, ELOVL3, LPL
Column: 11356_2018_2358_MOESM3_ESM.xlsx-Sheet1-Unnamed_1
Caption: data for all genes tested in the PCR array can be found in Table **S3**  Complete expression data generated from the RT2 Profiler QPCR array after normalisation against supplied control genes. (XLSX 17 kb)

Paper: PMC6096545
